Gene lists read by software from the paper's tables and supplementary files (Rummagene). Names were converted to human gene symbols, whatever the organism studied; row order is not kept.

Genes (22): CASC3 DIS3L EIF4G1 FMR1 GNL2 GSPT1 ICE1 MAGOH MAGOHB MOV10 NCBP1 NCBP2 PPP2R1A RBM8A RUVBL1 RUVBL2 SMG6 SMG7 SRSF1 UPF2 UPF3A UPF3B
Column: biomedicines-10-00665.nxml--Gene
Caption: and SNVs disrupting genes or gene regions involved in NMD function are shown in **Table 3**  Numbers of SNVs or CNVs identified within protein domains important for NMD in 258 ASD patients. A total of 136 genetic variants in 23 NMD genes were identifiedLoFEJCRBM8ACASC3ICE1SURF-DECIDUPF2UPF3BETF1GSPT1DHX34RUVBL1RUVBL2SMG1SMG8SMG9mRNA decaySMG6SMG7ER-NMDRegulatorSRSF1SEC13 (4)GNL2 (4)

Paper: PMC8945030
